Paper: PMC4536321
Gene lists read by software from the paper's tables and supplementary files (Rummagene). Names were converted to human gene symbols, whatever the organism studied; row order is not kept.

Column: supp_048876.114_SuppTables.xlsx-Table_S3-Unnamed_9
Caption: Supplemental Material
Genes (949): AASS, ABCA1, ABCA3, ACBD3, ACBD5, ACOT9, ACSL1, ACSL3, ACSL4, ACSS1, ACVR1, ACVR2A, ACVR2B, ACYP1, ADAM22, ADAM9, ADPRHL1, AFF1, AFF4, AK3, AK4, AKAP11, AKAP5, AKIRIN2, AKT1S1, ALG13, AMD1, AMMECR1, ANKFY1, ANKIB1, ANKRD40, ANKRD42, ANKRD46, ANKRD49, ANKRD50, ANLN, ANP32A, ANP32E, ANTXR2, ANXA11, AP3M1, AP3S2, AP4E1, APC, APOLD1, APPBP2, ARHGAP12, ARHGAP35, ARHGAP5, ARHGDIB, ARHGEF12, ARK2N, ARL2, ARL5A, ARL5B, ARL8A, ASAP2, ASH1L, ASPH, ATF2, ATF7, ATF7IP, ATG4D, ATG9A, ATP2A2, ATP2B1, ATP6V1A, ATP6V1C1, ATRN, ATXN1, ATXN7, AVL9, AVPI1, BACH1, BAG3, BAZ1A, BBIP1, BBX, BCLAF1, BID, BIRC3, BLOC1S2, BLTP3A, BMP4, BNC2, BNIP3, BOD1, BPNT2, BRAF, BROX, BRPF3, BRWD1, BTG2, BTN2A2, C11orf58, C18orf54, C2CD3, C5orf15, C8orf82, C9orf40, CA3, CAB39, CALCOCO2, CALM3, CAMK4, CAND1, CAPZA2, CARF, CASK, CASP8, CBL, CBY1, CCDC117, CCDC120, CCDC186, CCDC28B, CCDC34, CCDC6, CCDC88A, CCNC, CCNG1, CCNJ, CCNT2, CDC27, CDC34, CDC7, CDK19, CDK4, CDKN1B, CDS1, CEP104, CEP192, CEP43, CEP70, CERS6, CETN3, CFAP36, CFL2, CHM, CHMP7, CIITA, CISD2, CKLF, CLCC1, CLCN5, CLCN6, CLEC16A, CLIC4, CLOCK, CLPX, CLTA, CLTC, CMTM4, CNNM1, CNOT4, CNP, COPA, COPS7A, COX20, CPEB2, CPEB4, CPS1, CREB1, CREB5, CREBL2, CREBRF, CREG1, CRIPT, CRK, CRKL, CROT, CSGALNACT2, CSRNP2, CTNNA1, CTNNB1, CTNND1, CUL4A, CUL5, CUX1, DAG1, DAPP1, DCAF12, DCBLD1, DCBLD2, DCC, DCTN4, DCUN1D1, DDHD1, DDHD2, DDX6, DENND6A, DEPDC1, DGCR2, DHRS1, DHRS7B, DIAPH2, DIP2A, DIS3, DLG5, DMTF1, DNAJB4, DNAJC19, DOP1A, DPH6, DPP8, DPY19L4, DSTN, DSTYK, DTD1, DVL1, DVL3, DYNC1LI2, DYNLT3, E2F7, EARS2, ECI2, ECT2, EDEM3, EDNRB, EEA1, EEF1A1, EEF2, EEIG2, EI24, EIF1AD, EIF2S1, EIF4A1, EIF4E, EIF5, ELK3, ELL2, ELOA, EML4, EML5, EP400, ERC1, ERI2, ERLIN1, ERLIN2, ESR1, ESRRA, ETFRF1, ETV1, EXOSC3, EXPH5, EYA1, FADS1, FAM111A, FAM171B, FAM177A1, FAM222B, FAM234A, FAM241A, FAM8A1, FBXL18, FBXL20, FBXO21, FBXO25, FBXO28, FBXO3, FBXO45, FCHO2, FEZ2, FHIP1A, FKBP14, FKTN, FLT1, FLVCR1, FMN1, FMNL2, FNDC3A, FNDC3B, FNIP2, FOXO1, FOXP1, FOXP2, FRS2, FYCO1, FYRD1, G2E3, GAB1, GALNT2, GALNT3, GARRE1, GBP3, GCNT2, GEMIN2, GFOD1, GHR, GIGYF2, GLRX, GMFB, GMPPB, GNAQ, GNAS, GNB1, GOLGA1, GOLGA4, GOLT1B, GPATCH2L, GPCPD1, GPD1L, GPI, GPR107, GRAMD1B, GRK4, GTF2A1, GTF3C4, H4C4, HADHB, HAUS3, HBP1, HDAC2, HDAC4, HDLBP, HEATR5A, HECTD1, HELLS, HERPUD1, HGF, HGS, HIP1, HIPK1, HNRNPC, HNRNPK, HOXB7, HSBP1, HSD17B4, HSPA1B, HSPA4L, HTATIP2, IDH1, IFI16, IFIH1, IFNAR2, IFNGR2, IFT140, IGF1R, IGF2BP3, IKZF1, IL15, IL16, INHBA, INO80D, INPP4A, INPP5A, IP6K1, IPMK, IPO7, IPO9, IQGAP3, IRAK4, IRF1, IRF4, ITGAV, ITPKA, ITPKB, ITPR3, ITPRID2, JADE1, JADE3, JMJD1C, KAT2B, KATNBL1, KBTBD2, KBTBD6, KCTD9, KDELR2, KDM3B, KDM4A, KDM5B, KDM5C, KDM6A, KIAA0232, KIAA1191, KIF1B, KIF5B, KLHDC10, KLHL11, KLHL15, KLHL28, KLHL42, KLHL5, KLHL8, KMT2A, KRABD4, KRAS, KRT10, LACTB, LAMC1, LANCL1, LAPTM4A, LARS1, LATS1, LCA5, LCOR, LIMA1, LIMK2, LIN7C, LIX1L, LMAN1, LMBRD2, LMNB2, LMO3, LPGAT1, LPP, LRRC49, LRRC59, LRRC8B, LXN, LYRM2, LYRM7, LZIC, MACROD2, MAGI1, MALT1, MAML1, MAN1A2, MANBAL, MAP3K1, MAP4K3, MAP9, MARCHF1, MARCHF2, MARCHF5, MARK3, MBD6, MBTPS2, MCCC2, MCFD2, MCL1, MCTP2, MED13, MED21, METAP1, MEX3C, MFSD8, MGA, MGAT4A, MIDEAS, MIER1, MINDY2, MKI67, MKLN1, MLX, MMAA, MMACHC, MMD, MMGT1, MOB1B, MOB4, MON2, MORF4L2, MORN2, MPHOSPH9, MPRIP, MRFAP1, MROH6, MRPL18, MRPL42, MT1E, MTCH1, MTCL2, MTCL3, MTFR1, MTMR9, MTPN, MTUS1, MTX3, MYO10, MYO5A, MZT1, N4BP2L1, NAA11, NAA50, NAB1, NAV2, NCBP2, NCK2, NCKAP1, NCOA2, NDUFA5, NDUFC1, NEDD4L, NEIL3, NFAT5, NFATC2IP, NFIA, NFKBIE, NFYC, NGRN, NHLRC2, NIN, NIPAL2, NLGN1, NOL4L, NPC1, NPHP1, NR1D2, NR2C1, NR2F6, NR3C1, NR6A1, NSD1, NSD2, NSF, NT5DC3, NUCKS1, NUDT15, NUDT5, NUFIP2, NUP58, NXF1, OAS2, OSBP, OSBPL3, OSBPL8, OSGEPL1, OTUD4, OXR1, PACRGL, PAFAH1B2, PAN3, PANK2, PARD6B, PARP8, PARPBP, PATL1, PATZ1, PCDHB4, PCGF3, PCNX3, PDCD2, PDE10A, PELI1, PELO, PEX13, PEX26, PFKM, PGM3, PGRMC1, PHACTR2, PHACTR4, PHAF1, PHC3, PHF12, PHF6, PHIP, PICALM, PIK3C2A, PIK3R3, PIP4P2, PITX2, PKN2, PLA2G12A, PLCB3, PLCL1, PM20D2, PMAIP1, PMF1, PNLDC1, POLI, POLR3E, POLR3K, POMP, POU2F1, PPARGC1A, PPFIA1, PPIB, PPIF, PPIG, PPIL2, PPIL4, PPM1G, PPME1, PPP1R10, PPP1R15B, PPP1R2, PPP1R9A, PPP2R2A, PPP3R1, PRKAB2, PRKDC, PRLR, PROK2, PRR14L, PRRG4, PSMB2, PSMB5, PTAR1, PTCD3, PTER, PTP4A1, PTPN1, PTPN13, PTPN2, PTPN23, PUM1, PURA, PUS7L, PXMP4, PYGO2, PYROXD1, QKI, QTRT2, RAB11A, RAB11FIP1, RAB11FIP2, RAB12, RAB14, RAB23, RAB40C, RABGAP1L, RABL3, RAC1, RAD23B, RAD51AP1, RALGPS2, RAMAC, RAN, RAPH1, RARG, RASGRP3, RASSF3, RASSF8, RBBP7, RBCK1, RBM41, RBM47, RBM8A, RBMS1, RBMS3, RBSN, RCHY1, RDX, RERE, RFX3, RGL2, RHEB, RHOBTB3, RICTOR, RIMOC1, RLF, RMND5A, RNF10, RNF111, RNF126, RNF24, RNF38, RNF7, RO60, RORA, RP2, RPRD1A, RPS15A, RPS20, RPS6KA3, RPS6KC1, RPUSD4, RRBP1, RREB1, RRM2B, RRP15, RSF1, RUFY2, S100A11, SACK1D, SAMD4B, SAMD8, SAR1A, SAR1B, SBDS, SC5D, SCARB2, SCRN3, SDCBP, SEC23A, SEC62, SELENOI, SEMA3C, SEPSECS, SERP1, SERPINB9, SERPINH1, SETD4, SETD7, SFMBT1, SGK3, SGMS1, SH3BGRL, SH3GL1, SH3GL2, SH3PXD2A, SIAH1, SIKE1, SIRT1, SIX4, SIX5, SKA2, SLA, SLAMF7, SLC11A2, SLC12A2, SLC12A6, SLC16A7, SLC23A2, SLC25A13, SLC25A16, SLC2A1, SLC2A13, SLC30A7, SLC33A1, SLC35B1, SLC35F5, SLC36A1, SLC38A1, SLC38A2, SLC39A10, SLC39A6, SLC39A9, SLC41A1, SLC45A4, SLC49A4, SLC71A1, SLC7A11, SMAD2, SMAD4, SMARCE1, SMC1A, SMG1, SMIM7, SMUG1, SNX13, SNX16, SNX18, SNX24, SNX3, SORBS1, SOS1, SOX5, SP100, SPAG9, SPIN3, SPRED1, SREK1, SSX2IP, ST3GAL1, ST6GALNAC5, STAM2, STAU1, STAU2, STIMATE, STN1, STRN3, STS, STX12, STX6, STXBP4, SUCLG2, SUCO, SUN1, SYT4, TAB2, TAB3, TAGAP, TANC2, TAOK1, TARDBP, TASOR2, TBC1D12, TBC1D13, TBC1D20, TBC1D23, TBC1D5, TBL1XR1, TCEANC, TCF20, TCF7L2, TENM1, TET2, TEX22, TFG, TFRC, TGIF2, TIGAR, TIPARP, TIPRL, TIRAP, TMA16, TMED7, TMEM127, TMEM167A, TMEM170A, TMEM170B, TMEM181, TMEM185B, TMEM192, TMEM223, TMEM245, TMEM59, TMF1, TMPO, TMTC3, TMX3, TNFRSF12A, TNKS, TNPO1, TOM1L2, TOR1AIP2, TP53INP1, TP53INP2, TP53RK, TPD52, TPGS2, TRAM2, TRAPPC6B, TRIM14, TRIM23, TRIM24, TRIM25, TRIP11, TRMT10A, TRPS1, TRUB1, TSC1, TSC22D2, TSEN34, TSLIG3A, TSLIG3B, TSPAN12, TTC33, TTK, TWSG1, TXLNA, TXLNB, TXNDC9, UACA, UBA6, UBE2K, UBE2N, UBE2W, UBE4A, UBN2, UBP1, UBTD2, UBXN2B, UBXN7, UCHL3, UEVLD, UNC13C, URI1, USP10, USP31, USP33, USP37, USP42, USP7, USP8, UTRN, VAMP3, VCL, VDAC1, VDR, VEPH1, VPS13B, VPS13D, VPS26A, VPS37C, VPS52, WASL, WDR82, WHAMM, WIPF2, XIAP, XPO1, XPO4, XRN1, YAE1, YIPF4, YJU2, YWHAE, YWHAG, ZBTB10, ZBTB2, ZBTB20, ZBTB24, ZBTB38, ZBTB41, ZC3H7A, ZCCHC14, ZCCHC24, ZDHHC17, ZDHHC9, ZEB1, ZEB2, ZFP36L2, ZFP91, ZFYVE9, ZHX1, ZKSCAN3, ZMYND8, ZNF12, ZNF124, ZNF133, ZNF138, ZNF148, ZNF226, ZNF24, ZNF248, ZNF267, ZNF268, ZNF280B, ZNF292, ZNF300, ZNF317, ZNF33B, ZNF347, ZNF367, ZNF436, ZNF449, ZNF451, ZNF460, ZNF462, ZNF507, ZNF529, ZNF547, ZNF560, ZNF605, ZNF618, ZNF620, ZNF644, ZNF652, ZNF678, ZNF680, ZNF681, ZNF684, ZNF706, ZNF716, ZNF765, ZNF771, ZNF776, ZNF808, ZNF813, ZNF827, ZNF845, ZNF92, ZNF93, ZNFX1, ZRANB1
